Paper: PMC11848472
Gene lists read by software from the paper's tables and supplementary files (Rummagene). Names were converted to human gene symbols, whatever the organism studied; row order is not kept.

Column: mmc2.xlsx-Table_S4-Unnamed_5
Genes (14): DIAPH2, GABRD, GCH1, GJD4, LRRC30, MAFA, MKLN1, NDUFV3, NKRF, NUDT4B, PARD3, RCAN2, TPM3, USP3
